Paper: PMC12286409 (part 3 of 4)
Source: Rummagene, which extracts columns of genes from supplementary tables. Genes are given as human symbols even where the study used another organism, and not in the table's order.

Column: pbio.3002958.s012.xlsx-PresInMock_AbsInInfenza-Gene_name
Genes (444): AAK1, AAMP, ABCA1, ABCC12, ABCD4, ABHD2, ABTB3, ACVR1, ADD3, ADGRG6, ADH6, AFG2A, AFTPH, AGRN, AKAP9, ALAD, ALDH1A3, AMPD2, ANKRD27, ANKRD52, ANKS6, AP1G2, APBB1IP, APEH, APLP2, APPL1, APPL2, ARHGAP18, ARHGAP26, ARHGAP35, ARHGAP5, ARL15, ARL4C, ARLN, ARPIN, ARRDC1, ASF1B, ASS1, ATAD5, ATG16L1, AURKA, AVL9, B9D2, BBC3, BCAR3, BCAT1, BECN1, BHLHE40, BICC1, BIN1, BIRC6, BLOC1S1, BLTP2, BRD7, BSDC1, BUD13, C5orf15, CALCOCO2, CARMIL1, CASC3, CASP7, CASP8, CCDC178, CCDC74A, CCNB1, CCND1, CCNDBP1, CCPG1, CCS, CD320, CDC20, CDC34, CDCA8, CDK6, CDKN1A, CEBPG, CENPF, CEP131, CEP350, CEP41, CEP43, CFH, CHMP1A, CHMP1B, CHMP3, CHMP7, CIP2A, CKB, CKS2, CLASP1, CLDN2, CMIP, CMTM6, CNNM1, COG5, COG8, COL5A2, COL6A1, COL7A1, COMMD5, COMMD6, COP1, CPLX2, CRIM1, CTDSPL2, CTTNBP2NL, CUEDC1, CXCL5, CYP1B1, DCP1A, DCTN6, DCUN1D3, DDX19B, DENND5A, DHX40, DIAPH2, DIP2B, DLG5, DLGAP4, DLGAP5, DNAH11, DOCK9, DOHH, DPH2, DPH5, DROSHA, DSC3, DSN1, DVL2, E2F4, EFR3A, EIF1B, EIF2AK4, EIF4G3, ELP5, EMB, EMC9, EML1, ENO2, EP300, ERCC6L, ESAM, ESCO2, EXT2, FAM111A, FAM76B, FAT1, FBXL6, FBXO21, FCF1, FHIP2A, FOXA3, FPGS, FRAS1, FSTL3, FTSJ1, FURIN, FXYD5, FZD6, GABRB3, GAPVD1, GCA, GEMIN6, GEMIN8, GGPS1, GJA1, GMPPA, GNPDA2, GORASP1, GPATCH1, GPC1, GRN, GSDME, GSPT2, GSTM4, GTPBP1, GTPBP8, H3-3A, HAUS7, HAUS8, HDDC2, HEATR5A, HEG1, HELZ, HERC2, HERPUD1, HIF1AN, HLA-E, HMGCR, HPS6, HS1BP3, HSBP1, HSPB8, HYCC1, IFIT5, IFT27, IGFBP3, IKBKB, INCENP, INPPL1, IQSEC1, IRAK4, ITFG1, ITM2B, ITM2C, KAT5, KDM6A, KIAA0319L, KIAA1217, KIF13B, KIRREL1, L3MBTL2, LAMA5, LONP2, LOXL2, LRP6, LRRC1, LTBP3, LTBR, LTV1, MAF1, MAFK, MAPK1IP1L, MARCHF6, MCL1, MEAF6, MED19, MED8, MICALL2, MID1IP1, MKLN1, MLF2, MLH1, MLLT1, MON1B, MSTO1, MTMR6, MUC5B, MVB12A, MVK, MYCBP2, MYL6B, MYO10, MYO5A, MYRF, NAA30, NADSYN1, NAF1, NCBP2AS2, NCOA6, NDE1, NDFIP1, NDST1, NFKBIB, NHEJ1, NIBAN1, NOCT, NT5DC1, NUDT4B, NXN, OPTN, ORC6, OSMR, OSTF1, PAK1, PAPPA, PARP12, PATZ1, PCDH9, PCLAF, PDCD4, PDE4D, PDSS2, PEG10, PEX5, PGAP4, PHF12, PHKB, PI4KB, PIGO, PIKFYVE, PITHD1, PKN2, PLAU, PLEKHF1, PMEPA1, PNKD, PPCS, PPM1F, PPP1R21, PPP1R7, PPP4R3B, PRAG1, PRKAG1, PRKAG2, PRKCD, PRPF39, PRR11, PRSS23, PTPN12, PTPN6, PUM2, QPCT, QSER1, RABEP2, RABGAP1, RABGGTA, RAF1, RASA2, RASAL2, RBM24, RELB, RIPK1, RLIM, RNF14, RNF145, ROR1, RPF2, RPS6KB2, RREB1, RRM2B, RSBN1L, RUFY2, RXRB, S100A8, SARAF, SCYL2, SDC4, SDHAF2, SEMA3C, SEMA4B, SH3BP4, SLC12A9, SLC16A4, SLC19A1, SLC20A2, SLC22A5, SLC9A6, SMAP1, SMC6, SMG8, SMURF1, SMYD5, SNX17, SPAG1, SPAG5, SPC24, SRGAP2, SRSF10, SSH3, STARD7, STXBP4, SULT1C2, SYNJ2, SYNRG, SYTL4, SZT2, TARBP1, TARBP2, TAX1BP1, TBC1D22A, TBC1D8, TBC1D9B, TBK1, TDRD3, TELO2, TEPSIN, TGFB1, TGFB1I1, TGFB2, TGFBR1, TGFBR2, THBD, TIMP1, TM2D2, TM2D3, TMBIM6, TMED8, TMEM131, TMEM132A, TMEM164, TMEM184C, TMEM59, TMEM9B, TNFRSF12A, TNFRSF1A, TOP2A, TP53BP2, TPM2, TRAF6, TRAPPC9, TRIM11, TRIM56, TRIM59, TRUB2, TSC22D2, TSKU, TSPAN13, TSPAN4, TTC17, TTI1, TUFT1, TYMP, TYSND1, UBA5, UBASH3B, UBE2C, UBE2S, UBE2T, UBE2Z, UEVLD, UNC119B, UNC13B, UNK, USF1, USP24, USP28, USP30, USP47, VAV2, VCAN, VIPAS39, VPS25, VPS50, VPS52, WDR37, WDR46, WDR6, WDR70, WDR81, WDR83, WIPF2, WWP2, XIAP, ZBTB38, ZBTB7B, ZC3H3, ZCCHC3, ZFAND5, ZFHX3, ZNF148, ZNF462, ZNHIT3, ZWINT

Column: pbio.3002958.s012.xlsx-PresInMock_AbsInInfenza-Gene_names
Genes (439): AAK1, AAMP, ABCA1, ABCC12, ABCD4, ABHD2, ABTB3, ACVR1, ADD3, ADGRG6, ADH6, AFG2A, AFTPH, AGRN, AKAP9, ALAD, ALDH1A3, AMPD2, ANKRD27, ANKRD52, ANKS6, AP1G2, APBB1IP, APEH, APLP2, APPL1, APPL2, ARHGAP18, ARHGAP26, ARHGAP35, ARHGAP5, ARL15, ARL4C, ARLN, ARPIN, ARRDC1, ASF1B, ASS1, ATAD5, ATG16L1, AURKA, AVL9, B9D2, BBC3, BCAR3, BCAT1, BECN1, BHLHE40, BICC1, BIN1, BIRC6, BLOC1S1, BLTP2, BRD7, BSDC1, BUD13, C5orf15, CALCOCO2, CARMIL1, CASC3, CASP7, CASP8, CCDC178, CCNB1, CCND1, CCNDBP1, CCPG1, CCS, CD320, CDC20, CDC34, CDCA8, CDK6, CDKN1A, CEBPG, CENPF, CEP131, CEP350, CEP41, CEP43, CFH, CHMP1A, CHMP1B, CHMP3, CHMP7, CIP2A, CKB, CKS2, CLASP1, CLDN2, CMIP, CMTM6, CNNM1, COG5, COG8, COL5A2, COL6A1, COL7A1, COMMD5, COMMD6, COP1, CPLX2, CRIM1, CTDSPL2, CTTNBP2NL, CUEDC1, CXCL5, CYP1B1, DCP1A, DCTN6, DCUN1D3, DDX19B, DENND5A, DHX40, DIAPH2, DIP2B, DLG5, DLGAP4, DLGAP5, DNAH11, DOCK9, DOHH, DPH2, DPH5, DROSHA, DSC3, DSN1, DVL2, E2F4, EFR3A, EIF1B, EIF2AK4, EIF4G3, ELP5, EMB, EMC9, EML1, ENO2, EP300, ERCC6L, ESAM, ESCO2, EXT2, FAM111A, FAM76B, FAT1, FBXL6, FBXO21, FCF1, FHIP2A, FPGS, FRAS1, FSTL3, FTSJ1, FURIN, FXYD5, FZD6, GABRB3, GAPVD1, GCA, GEMIN6, GEMIN8, GGPS1, GJA1, GMPPA, GNPDA2, GORASP1, GPATCH1, GPC1, GRN, GSDME, GSPT2, GTPBP1, GTPBP8, H3-3A, HAUS7, HAUS8, HDDC2, HEATR5A, HEG1, HELZ, HERC2, HERPUD1, HIF1AN, HLA-E, HMGCR, HPS6, HS1BP3, HSBP1, HSPB8, HYCC1, IFIT5, IFT27, IGFBP3, IKBKB, INCENP, INPPL1, IQSEC1, IRAK4, ITFG1, ITM2B, ITM2C, KAT5, KDM6A, KIAA0319L, KIAA1217, KIF13B, KIRREL1, L3MBTL2, LAMA5, LONP2, LOXL2, LRP6, LRRC1, LTBP3, LTBR, LTV1, MAF1, MAFK, MAPK1IP1L, MARCHF6, MCL1, MEAF6, MED19, MED8, MICALL2, MID1IP1, MKLN1, MLF2, MLH1, MLLT1, MON1B, MSTO1, MTMR6, MUC5B, MVB12A, MVK, MYCBP2, MYL6B, MYO10, MYO5A, MYRF, NAA30, NADSYN1, NAF1, NCBP2AS2, NCOA6, NDE1, NDFIP1, NDST1, NFKBIB, NHEJ1, NIBAN1, NOCT, NT5DC1, NUDT4, NXN, OPTN, ORC6, OSMR, OSTF1, PAK1, PAPPA, PARP12, PATZ1, PCDH9, PCLAF, PDCD4, PDE4D, PDSS2, PEG10, PEX5, PGAP4, PHF12, PHKB, PI4KB, PIGO, PIKFYVE, PITHD1, PKN2, PLAU, PLEKHF1, PMEPA1, PNKD, PPCS, PPM1F, PPP1R21, PPP1R7, PPP4R3B, PRAG1, PRKAG1, PRKAG2, PRKCD, PRPF39, PRR11, PRSS23, PTPN12, PTPN6, PUM2, QPCT, QSER1, RABEP2, RABGAP1, RABGGTA, RAF1, RASA2, RASAL2, RELB, RIPK1, RLIM, RNF14, RNF145, ROR1, RPF2, RREB1, RRM2B, RSBN1L, RUFY2, RXRB, S100A8, SARAF, SCYL2, SDC4, SDHAF2, SEMA3C, SEMA4B, SH3BP4, SLC12A9, SLC16A4, SLC19A1, SLC20A2, SLC22A5, SLC9A6, SMAP1, SMC6, SMG8, SMURF1, SMYD5, SNX17, SPAG1, SPAG5, SPC24, SRGAP2, SRSF10, SSH3, STARD7, STXBP4, SULT1C2, SYNJ2, SYNRG, SYTL4, SZT2, TARBP1, TARBP2, TAX1BP1, TBC1D22A, TBC1D8, TBC1D9B, TBK1, TDRD3, TELO2, TEPSIN, TGFB1, TGFB1I1, TGFB2, TGFBR1, TGFBR2, THBD, TIMP1, TM2D2, TM2D3, TMBIM6, TMED8, TMEM131, TMEM132A, TMEM164, TMEM184C, TMEM59, TMEM9B, TNFRSF12A, TNFRSF1A, TOP2A, TP53BP2, TPM2, TRAF6, TRAPPC9, TRIM11, TRIM56, TRIM59, TRUB2, TSC22D2, TSKU, TSPAN13, TSPAN4, TTC17, TTI1, TUFT1, TYMP, TYSND1, UBA5, UBASH3B, UBE2C, UBE2S, UBE2T, UBE2Z, UEVLD, UNC119B, UNC13B, UNK, USF1, USP24, USP28, USP30, USP47, VAV2, VCAN, VIPAS39, VPS25, VPS50, VPS52, WDR37, WDR46, WDR6, WDR70, WDR81, WDR83, WIPF2, WWP2, XIAP, ZBTB38, ZBTB7B, ZC3H3, ZCCHC3, ZFAND5, ZFHX3, ZNF148, ZNF462, ZNHIT3, ZWINT

Column: pbio.3002958.s012.xlsx-NonSignif_with_FC_sup_to2-Gene_name
Genes (10): ACOT2, CXXC1, DNPH1, MAPKAPK2, MAX, MTRES1, PTCD2, RLIG1, TONSL, TRAM2

Column: pbio.3002958.s012.xlsx-MoreAbInInfenzaThanInMock-Gene_name
Genes (343): ABCB6, ACAD8, ACADS, ACBD3, ACOT8, ADAM15, ADCK5, ADGRL2, AIFM2, AKAP17A, ALG3, ALG9, ALMS1, ANK3, ANKRD40, APOBEC3C, APOOL, ARB2A, ARG1, ARHGEF11, ARIH2, ATAD3B, ATG5, ATP2B3, ATP5IF1, ATP6V0A2, ATP7A, ATRIP, B3GAT3, B3GLCT, BAG5, BEGAIN, BNIP3, BRCA2, BTAF1, BUD31, C6orf47, CAMSAP1, CCDC134, CCDC186, CCDC90B, CCN1, CD55, CD58, CD63, CDCP1, CDK5RAP2, CERS6, CFAP20, CFAP57, CHAF1B, CHD1L, CHD6, CHID1, CMSS1, CMTM4, COA1, COA7, COG3, COMMD3, COX7A2, COX7C, CPM, CPNE1, CPNE8, CPT2, CREB1, CROT, CTDP1, CUTA, CWC27, DAGLB, DAPK1, DCD, DCLRE1A, DCPS, DDI2, DHX35, DNAJC16, DNAJC5, DNASE2, DOCK6, DOLK, DPP9, DUS3L, DUSP12, EAPP, EFHD1, EIF4ENIF1, EPDR1, ERICH1, EXD2, EXOSC5, EZH1, FAM169A, FAM174A, FASTKD1, FHIP2B, FMNL2, FOSB, FOSL1, FOXK2, FRYL, GABPA, GABPB1, GAK, GCC1, GDE1, GHDC, GIT1, GNL1, GOLGA7, GOLPH3, GPAT3, GPX1, GPX2, GTF2E2, GTF2H1, GTF2H2C, GTF3C4, GTPBP3, GUF1, HDGFL3, HERC6, HSDL1, HSF1, HUS1, ICAM1, IFI16, IQGAP2, IRF2BPL, ISCA1, ISCA2, ISG20L2, JAGN1, JUNB, KALRN, KATNAL2, KCTD3, KDM5C, KNL1, LACC1, LAMTOR4, LMF1, LPIN1, LRRC8C, LRRC8D, MACO1, MAP4K5, MAP7D3, MBOAT2, MECR, MED6, MEGF9, MEST, MFSD8, MIOS, MLYCD, MMP24OS, MOV10, MPLKIP, MSH3, MT-CYB, MT-ND1, MTARC2, MTCL1, MTFMT, MTMR10, MYO9B, NARS2, NDUFAF5, NFYB, NHSL3, NINJ1, NIPA2, NIPBL, NME6, NPEPL1, NRAS, NUBPL, NUDT2, NUP58, NVL, ORC5, OSBPL10, OSBPL9, OSGEPL1, PARD6B, PAXBP1, PCIF1, PCNX3, PDE8A, PEX1, PEX13, PEX3, PEX6, PHF23, PHLDB1, PIGG, PIK3R1, PKP4, PNISR, POGLUT3, POLA2, POLB, POLE4, POLR3A, POLR3B, POM121, POMK, PON3, PPIG, PPOX, PPP1R2B, PPP4R1, PPWD1, PRPF38A, PSEN1, PSMB9, PTBP2, PTDSS2, PTRH1, PXMP4, PYGO2, RAB23, RAB2B, RAB33B, RALBP1, RARS2, RBCK1, RBIS, RBM22, RCE1, RHBDF2, RNASEH2C, RNF114, RNF170, RNGTT, ROCK1, RPA2, RPIA, RPL36AL, RPTOR, RSAD2, RTCA, RTF1, RUSC2, RUSF1, SAFB, SAR1B, SCHIP1, SCML2, SCYL3, SEC22A, SELENOF, SEPHS1, SFSWAP, SH3D19, SHB, SIN3B, SIRT1, SIRT2, SIRT6, SLC23A2, SLC25A40, SLC2A6, SLC30A6, SLC37A4, SLC38A10, SLC7A6, SLFN11, SLFN5, SMAD4, SMIM13, SNAP29, SNX31, SPEN, SRBD1, SRCAP, SREK1IP1, ST7, STAG1, STARD3, STX16, SUGP1, SUMO3, SUPT4H1, SYT1, TADA3, TAOK2, TBC1D1, TBC1D20, TESC, TFIP11, THAP12, THYN1, TMBIM1, TMCC1, TMEM161A, TMEM259, TMEM62, TMF1, TMLHE, TNFRSF10A, TP53RK, TRAPPC10, TRAPPC11, TRAPPC2B, TRAPPC4, TRAPPC5, TRIM21, TRIM22, TRMT1, TRMT2A, TRMU, TSEN15, TSLIG3C, TSPYL2, TSR3, TTN, TUSC3, UBE2E2, UBE2V2, UBXN7, UPF3B, USP34, USP9Y, VEZT, VLDLR, VPS13A, VPS13D, VWA8, WAPL, WASHC2C, WDR4, WDR62, XRN1, YAF2, ZBTB20, ZC3HC1, ZDHHC6, ZFYVE26, ZNF787

Column: pbio.3002958.s012.xlsx-MoreAbInMockThanInInfenza-Gene_name
Genes (1248): AACS, AAGAB, AAK1, AAMP, AARS1, AARSD1, AASDHPPT, ABCA1, ABCC12, ABCD4, ABCE1, ABCF3, ABHD14B, ABHD2, ABRAXAS2, ABTB3, ACACA, ACAT2, ACO1, ACTR1A, ACVR1, ADA, ADAM9, ADD3, ADGRG1, ADGRG6, ADH5, ADH6, ADSL, ADSS2, AFAP1L2, AFDN, AFG2A, AFTPH, AGRN, AK6, AKAP13, AKAP9, AKR7A2, AKT2, ALAD, ALAS1, ALDH16A1, ALDH1A3, AMFR, AMIGO2, AMPD2, ANKFY1, ANKHD1, ANKRD27, ANKRD28, ANKRD52, ANKS6, ANTXR1, ANXA6, AP1G2, AP3B1, APBB1IP, APEH, APH1A, APLP2, APP, APPL1, APPL2, APRT, ARFGAP2, ARFGEF1, ARHGAP12, ARHGAP17, ARHGAP18, ARHGAP21, ARHGAP26, ARHGAP35, ARHGAP5, ARHGEF1, ARHGEF10, ARHGEF2, ARHGEF7, ARID4B, ARL15, ARL2, ARL4C, ARLN, ARMC6, ARPC5L, ARPIN, ARPP19, ARRDC1, ASF1B, ASPSCR1, ASS1, ATAD5, ATE1, ATF7IP, ATG16L1, ATG3, ATP6AP2, ATP6V1F, ATRN, ATXN10, AURKA, AURKB, AVL9, AXL, B4GALT1, B9D2, BAG4, BAG6, BAIAP2, BBC3, BCAR1, BCAR3, BCAT1, BCL9L, BECN1, BHLHE40, BICC1, BIN1, BIRC6, BLMH, BLOC1S1, BLTP2, BLVRA, BRD7, BRK1, BROX, BSDC1, BTF3, BTF3L4, BUD13, BUD23, BZW1, C15orf40, C1orf116, C5orf15, C8orf33, CAD, CALCOCO2, CALD1, CAMK2D, CAMLG, CAP1, CAP2, CAPN1, CAPN2, CAPNS1, CARHSP1, CARMIL1, CARS1, CASC3, CASP6, CASP7, CASP8, CBFB, CBR4, CCDC178, CCDC22, CCDC25, CCDC74A, CCDC88A, CCDC9, CCDC93, CCNB1, CCND1, CCNDBP1, CCPG1, CCS, CCZ1, CD109, CD2AP, CD320, CD81, CDC123, CDC16, CDC20, CDC26, CDC34, CDC42BPB, CDC42EP4, CDCA2, CDCA8, CDH17, CDK1, CDK2, CDK4, CDK5, CDK5RAP1, CDK6, CDKN1A, CDR2L, CEBPG, CENPF, CEP131, CEP350, CEP41, CEP43, CERT1, CFH, CHCHD2, CHDH, CHMP1A, CHMP1B, CHMP2A, CHMP2B, CHMP3, CHMP4A, CHMP5, CHMP7, CIAO2B, CIP2A, CIZ1, CKB, CKS1B, CKS2, CLASP1, CLASP2, CLCN3, CLDN2, CLIP1, CLP1, CLU, CLUH, CMBL, CMIP, CMTM6, CNN2, CNNM1, CNOT1, CNOT11, CNOT2, CNTN1, COASY, COG4, COG5, COG7, COG8, COIL, COL18A1, COL4A1, COL4A2, COL5A2, COL6A1, COL7A1, COMMD5, COMMD6, COMMD9, COP1, CORO7, CP, CPLX2, CPPED1, CPSF2, CRCP, CRIM1, CRIP1, CRIP2, CRK, CSK, CTDSPL2, CTPS1, CTPS2, CTR9, CTTNBP2NL, CUEDC1, CUL2, CUTC, CXCL5, CYBA, CYBRD1, CYP1B1, CYP24A1, CYP51A1, DAP, DCAF13, DCAF8, DCBLD2, DCP1A, DCPH1, DCTD, DCTN1, DCTN3, DCTN4, DCTN6, DCTPP1, DCUN1D3, DDAH1, DDX18, DDX19B, DDX20, DENND4C, DENND5A, DERA, DHX34, DHX40, DIAPH1, DIAPH2, DICER1, DIP2B, DLG5, DLGAP4, DLGAP5, DNAAF10, DNAAF5, DNAH11, DNAH8, DNAJB2, DNM1, DNM1L, DNM2, DOCK5, DOCK7, DOCK9, DOHH, DPH2, DPH5, DPP3, DPYSL3, DRG2, DROSHA, DSC3, DSN1, DSP, DTX3L, DUSP23, DUSP3, DVL2, DYNC1H1, DYNC1I2, DYNC1LI1, DYNC1LI2, DYNLT1, DYNLT3, E2F4, ECPAS, ECT2, EEFSEC, EEPD1, EFL1, EFR3A, EHBP1, EHBP1L1, EHD1, EIF1B, EIF2AK4, EIF2B5, EIF4G3, EIPR1, ELP1, ELP2, ELP3, ELP5, EMB, EMC9, EML1, EML2, EML4, ENO2, ENSA, EP300, EP400, EPS15, EPS8L2, ERC1, ERCC6L, ESAM, ESCO2, EXOC1, EXOC6, EXOC7, EXT2, FA2H, FADS1, FAH, FAM111A, FAM114A1, FAM76B, FAM91A1, FARS2, FASN, FAT1, FBXL6, FBXO21, FCF1, FERMT1, FHIP2A, FHOD1, FLII, FLVCR1, FN1, FN3KRP, FNTA, FNTB, FOXA3, FOXP1, FOXP4, FPGS, FRAS1, FRMD6, FRMD8, FSCN1, FSTL3, FTH1, FTL, FTSJ1, FURIN, FXYD5, FYCO1, FZD6, GABRB3, GALC, GALK1, GALM, GAPVD1, GATC, GBE1, GCA, GCLC, GCN1, GCNT3, GEMIN4, GEMIN6, GEMIN8, GET4, GFPT1, GFPT2, GFUS, GGPS1, GHITM, GIGYF2, GJA1, GLG1, GLO1, GLTP, GMPPA, GMPR2, GNG11, GNPDA1, GNPDA2, GNPNAT1, GORAB, GORASP1, GOT1, GPATCH1, GPATCH4, GPC1, GPC6, GPHN, GPN1, GPRC5C, GRIPAP1, GRN, GSDME, GSK3A, GSK3B, GSPT2, GSS, GSTM4, GTPBP1, GTPBP8, GUK1, GULP1, H2AC21, H2BC21, H3-3A, HARS2, HAUS6, HAUS7, HAUS8, HDDC2, HEATR5A, HEBP2, HECTD1, HECTD3, HEG1, HELZ, HERC2, HERC4, HERPUD1, HFE, HGS, HIF1AN, HLA-E, HMGCR, HMGCS1, HMGN4, HNRNPC, HOOK3, HPGD, HPS6, HS1BP3, HSBP1, HSPA12A, HSPA4L, HSPB8, HUWE1, HYCC1, IDE, IDH1, IFI35, IFIT5, IFT27, IGBP1, IGFBP3, IGFBP4, IGSF3, IKBKB, IKBKG, IL18, IMP3, INCENP, INPP4B, INPPL1, INTS10, INTS8, IPO11, IPO4, IPO8, IPO9, IQGAP3, IQSEC1, IRAK4, IRF3, IRGQ, IST1, ITCH, ITFG1, ITGB4, ITM2B, ITM2C, ITPR1, IWS1, JAG1, JAK1, KAT5, KCMF1, KCTD5, KDM6A, KIAA0319L, KIAA1217, KIF11, KIF13B, KIF16B, KIF21A, KIF22, KIF23, KIF2C, KIF5B, KIRREL1, KLC1, KLC2, KNOP1, KPNA1, KPNA6, L3HYPDH, L3MBTL2, LAMA5, LAMC1, LASP1, LDLR, LGALS3BP, LIMCH1, LIMS1, LLPH, LMCD1, LONP2, LOXL2, LRP6, LRRC1, LRRC40, LRRC41, LTBP3, LTBR, LTV1, LZIC, MAD2L1, MAF1, MAFK, MAGOHB, MALSU1, MAP1S, MAP2K1, MAP2K2, MAP2K3, MAP4K4, MAPK14, MAPK1IP1L, MARCHF6, MARK3, MARVELD1, MCL1, MCM3AP, ME1, MEAF6, MED15, MED19, MED29, MED8, MET, METTL13, MFGE8, MGA, MGLL, MGRN1, MICAL3, MICALL1, MICALL2, MID1, MID1IP1, MINPP1, MKLN1, MKRN2, MLF2, MLH1, MLLT1, MLLT3, MLPH, MLST8, MMS19, MON1B, MORF4L1, MORF4L2, MPDZ, MPHOSPH10, MRFAP1, MRI1, MSRA, MSTO1, MTERF3, MTERF4, MTFR1, MTMR6, MTOR, MTPN, MTUS1, MUC5B, MUL1, MVB12A, MVK, MVP, MXRA7, MYCBP2, MYD88, MYL6B, MYO10, MYO5A, MYRF, NAA15, NAA30, NAA35, NAA50, NADSYN1, NAF1, NAGK, NAP1L4, NCAPD2, NCAPG, NCAPH, NCBP2AS2, NCKAP1, NCOA6, NCOR1, NDE1, NDFIP1, NDRG1, NDRG3, NDST1, NECAP2, NEDD4L, NEK9, NF1, NFKB1, NFKB2, NFKBIB, NGLY1, NHEJ1, NHLRC2, NHS, NIBAN1, NIBAN2, NIP7, NMI, NMNAT1, NOA1, NOB1, NOCT, NOL3, NOSTRIN, NPEPPS, NQO2, NR2C2, NR2F2, NRBP1, NRCAM, NRDC, NRG1, NRP1, NRP2, NSD2, NSD3, NT5C2, NT5DC1, NUB1, NUBP1, NUDCD2, NUDCD3, NUDT1, NUDT4B, NUSAP1, NXN, OCRL, OGA, OGFR, OGT, OPTN, ORC1, ORC6, OSMR, OSTC, OSTF1, OTUD4, PACS1, PAFAH1B1, PAFAH1B2, PAIP1, PAK1, PALLD, PALS1, PAPPA, PAPSS2, PARD3, PARG, PARP12, PARP14, PARP4, PATL1, PATZ1, PBDC1, PCDH9, PCED1B, PCLAF, PCM1, PDCD4, PDCD6IP, PDE4D, PDSS2, PEA15, PEF1, PEG10, PEMT, PEPD, PEX19, PEX5, PFDN1, PFDN2, PFKFB3, PFKL, PFKM, PGAP4, PGLS, PGM1, PGM2L1, PGM3, PGP, PHF12, PHGDH, PHKB, PHLDA1, PHLDA3, PHPT1, PHRF1, PI4KA, PI4KB, PIAS1, PIGO, PIH1D1, PIK3C2A, PIK3R4, PIKFYVE, PIN4, PITHD1, PITPNA, PITPNB, PKN2, PLA2G4A, PLAU, PLBD2, PLCB4, PLD3, PLEKHA6, PLEKHA7, PLEKHF1, PLEKHG3, PLK1, PLPP1, PLPP2, PM20D2, PMEPA1, PMM2, PMVK, PNKD, POLE, POLR2A, POLR2B, POLR2C, POLR2D, POLR2G, POLR2H, POLR2I, POLR2J, POLR3F, PPCS, PPHLN1, PPM1A, PPM1B, PPM1F, PPP1R12C, PPP1R13L, PPP1R14B, PPP1R21, PPP1R7, PPP2CA, PPP2R2A, PPP2R5E, PPP4R3B, PPP5C, PPP6C, PPP6R3, PRAG1, PRCP, PREP, PREPL, PRKAA1, PRKACA, PRKAG1, PRKAG2, PRKAR1A, PRKCA, PRKCD, PRMT3, PRNP, PROCR, PRPF39, PRPS2, PRPSAP1, PRPSAP2, PRR11, PRRC2B, PRSS23, PSAP, PSMF1, PSPH, PTER, PTGFRN, PTP4A2, PTPN11, PTPN12, PTPN23, PTPN6, PTPN9, PTPRF, PTPRK, PTRHD1, PUM2, PURB, PWP2, PYGB, PYGL, QNG1, QPCT, QRICH1, QSER1, RAB11FIP5, RAB3GAP1, RABEP2, RABGAP1, RABGGTA, RACGAP1, RAF1, RAI1, RALGAPB, RANBP1, RANBP10, RAP1GDS1, RASA2, RASAL2, RB1CC1, RBM24, RBM34, RBM4, RBM4B, RBM5, RCC1L, RELA, RELB, RFFL, RFK, RHPN2, RIC8A, RIPK1, RLIM, RNF14, RNF145, RNF20, ROBO1, ROCK2, ROR1, RPAP3, RPF2, RPLP1, RPS6KB2, RREB1, RRM1, RRM2, RRM2B, RRS1, RSBN1L, RTF2, RUFY1, RUFY2, RXRB, S100A16, S100A8, SAMD4B, SARAF, SARS1, SBDS, SCD, SCRN2, SCYL2, SDC1, SDC4, SDCBP, SDHAF2, SDSL, SEC16A, SEC23B, SEC23IP, SEC24A, SEC24D, SEC31A, SEMA3C, SEMA4B, SERINC1, SERPINB6, SERPINB9, SETD1A, SETD2, SETD3, SFT2D2, SGPP1, SH3BGRL, SH3BP4, SH3GL1, SH3GLB1, SH3GLB2, SH3PXD2B, SHCBP1, SHKBP1, SHMT1, SHTN1, SIL1, SKIC2, SLC12A2, SLC12A9, SLC16A2, SLC16A4, SLC19A1, SLC20A2, SLC22A5, SLC30A5, SLC38A12, SLC39A6, SLC39A9, SLC6A6, SLC9A6, SLC9A7, SLK, SLU7, SLX9, SMAP1, SMC4, SMC6, SMG8, SMTN, SMURF1, SMYD5, SNX1, SNX17, SNX4, SNX5, SNX6, SNX8, SPAG1, SPAG5, SPAG9, SPATA20, SPC24, SPDL1, SPINT2, SPP1, SQLE, SQSTM1, SRA1, SRGAP1, SRGAP2, SRSF10, SRXN1, SSH3, STARD7, STAT1, STAT3, STAU1, STAU2, STEAP3, STK10, STK24, STK26, STK38, STK39, STMN1, STUB1, STX3, STXBP1, STXBP4, SULT1A4, SULT1C2, SURF6, SWAP70, SYAP1, SYF2, SYNJ2, SYNRG, SYTL2, SYTL4, SZT2, TAF10, TAF6, TAF9, TANC2, TARBP1, TARBP2, TASOR, TAX1BP1, TBC1D13, TBC1D15, TBC1D2, TBC1D22A, TBC1D4, TBC1D8, TBC1D9B, TBCD, TBCE, TBK1, TCAF1, TDRD3, TELO2, TEPSIN, TES, TFG, TFPI2, TGFB1, TGFB1I1, TGFB2, TGFBI, TGFBR1, TGFBR2, TGM2, THBD, THUMPD3, TIGAR, TIMM17A, TIMM22, TIMP1, TK1, TM2D2, TM2D3, TM4SF1, TMA7, TMBIM6, TMED8, TMEM131, TMEM132A, TMEM164, TMEM184C, TMEM59, TMEM9, TMEM9B, TMSB10, TMSB4X, TMUB2, TNFRSF12A, TNFRSF1A, TNS3, TNS4, TOM1L1, TOMM34, TOP1, TOP2A, TOP3A, TP53BP2, TPM2, TPT1, TPX2, TRA2B, TRABD, TRAF6, TRAPPC9, TRIM11, TRIM16, TRIM24, TRIM32, TRIM56, TRIM59, TRIO, TRIOBP, TRIP10, TRIP6, TRUB2, TSC22D2, TSG101, TSKU, TSPAN13, TSPAN3, TSPAN31, TSPAN4, TSPYL1, TTC1, TTC17, TTC27, TTI1, TUBA4A, TUBB3, TUBB6, TUBB8, TUFT1, TXLNA, TXLNG, TXNDC9, TXNL4A, TYMP, TYMS, TYSND1, UACA, UBA5, UBA6, UBASH3B, UBE2A, UBE2C, UBE2K, UBE2M, UBE2O, UBE2S, UBE2T, UBE2Z, UBE3C, UBE4B, UBFD1, UBQLN1, UBQLN2, UBR4, UBTF, UBXN1, UCK2, UEVLD, UFC1, UHRF1, UNC119B, UNC13B, UNC45A, UNK, UPF1, URI1, UROD, USF1, USP15, USP24, USP28, USP30, USP47, USP8, USP9X, UTP6, UXS1, UXT, VANGL1, VAV2, VCAN, VCL, VIPAS39, VPS11, VPS13C, VPS18, VPS25, VPS26C, VPS28, VPS33A, VPS33B, VPS35L, VPS39, VPS4B, VPS50, VPS51, VPS52, VPS53, VPS72, WARS1, WASHC4, WASL, WBP2, WDR26, WDR3, WDR36, WDR37, WDR46, WDR6, WDR70, WDR81, WDR83, WIPF2, WLS, WNK1, WRNIP1, WWP2, WWTR1, XIAP, XPNPEP1, XPO4, YBX3, YIPF1, ZBTB38, ZBTB7B, ZC3H3, ZC3HAV1L, ZCCHC3, ZFAND5, ZFHX3, ZFP36L1, ZFR, ZFYVE16, ZNF148, ZNF462, ZNF574, ZNF579, ZNF687, ZNHIT3, ZNHIT6, ZWINT, ZYX
